Paper: PMC12110544
Gene lists read by software from the paper's tables and supplementary files (Rummagene). Names were converted to human gene symbols, whatever the organism studied; row order is not kept.

Column: tvst-14-5-18_s001.docx-0-Gene
Genes (11): AHR, FRMD7, GPR143, LYST, OCA2, PAX6, SLC24A5, SLC38A8, SLC45A2, TYR, TYRP1
